Paper: PMC3443109
Source: Rummagene, which extracts columns of genes from supplementary tables. Genes are given as human symbols even where the study used another organism, and not in the table's order.

Column: pone.0044651.s009.doc-0-GENE
Caption: Primers for SYBR-GREEN Real Time PCR.(DOC)  Click here for additional data file
Genes (28): ACTR2, APC, ATP11C, B2M, CCSAP, CTSB, CXADR, E2F3, EEA1, EFNA3, ELOB, FXR1, GAPDH, LANCL1, MRE11, MTUS1, NDUFV2, NUCKS1, PTBP3, RAD52, RPL13, SLC25A36, SPAG9, TFPI, TMTC3, TRMT13, VIM, ZDHHC20
